Gene lists read by software from the paper's tables and supplementary files (Rummagene). Names were converted to human gene symbols, whatever the organism studied; row order is not kept.

Genes (69): ABAT, ADCY7, ADORA1, ADORA2A, ALDH5A1, BCL2, BCL2L1, BDNF, BIRC2, CACNA1B, CCND1, CSF2, CX3CL1, DRD2, DRD3, DRD4, DRD5, EGR1, FN1, FOS, GABBR1, GABBR2, GABRA1, GABRA2, GABRA3, GABRA5, GABRB1, GABRB2, GABRB3, GABRE, GABRG1, GABRG2, GABRG3, GABRQ, GABRR2, GAD1, GLS, GLUL, GNAI1, GNAQ, GPHN, GPR85, HCRTR2, HTR1B, HTR2A, HTR3A, HTR3B, ICAM1, JUN, JUNB, MCHR1, MMP10, MYC, NOS2, NPFFR1, NSF, ODC1, P2RX7, PRKCA, PRKCE, PRLHR, SLC1A3, SLC32A1, SLC38A1, SLC6A1, SLC6A11, SLC6A13, SLC8A3, SNCA
Column: fphar-08-00089.nxml--Gene_Symbol
Caption: olanzapine, and their combinations on the expression of 69 genes are shown in Table **1**  The relative mRNA levels of genes involved in neurotransmission processes in neuroblastoma IMR-32 cell culture after incubation with GABA, olanzapine, Selank, Selank with GABA, or Selank with olanzapineABATADCY7ADORA1ADORA2AALDH5A1BCL2BCL2L1BDNFBIRC2CACNA1BCCND1CSF2CX3CL1DRD2DRD3DRD4DRD5EGR1FN1FOSGABBR1GABBR2GABRA1GABRA2GABRA3GABRA5GABRB1GABRB2GABRB3GABREGABRG1GABRG2GABRG3GABRQGABRR2GAD1GLSGLULGNAI1GNAQGPHNGPR85HCRTR2HTR1BHTR2AHTR3AHTR3BICAM1JUNJUNBMCHR1MMP10MYCNOS2NPFFR1NSFODC1P2RX7PRKCAPRKCEPRLHRSLC1A3SLC32A1SLC38A1SLC6A1SLC6A11SLC6A13SLC8A3SNCA

Paper: PMC5328971
